Gene lists read by software from the paper's tables and supplementary files (Rummagene). Names were converted to human gene symbols, whatever the organism studied; row order is not kept.

Genes (5): CALM1, CLIC1, GAPDH, PIEZO1, VDAC2
Column: main.nxml-Table_1-Gene_name

Paper: PMC11977149
